Source: Rummagene, which extracts columns of genes from supplementary tables. Genes are given as human symbols even where the study used another organism, and not in the table's order.

Genes (73): ACOT7, AHSA1, DCTD, PFDN5, NUDT2, TGM2, TUBB6, PSME1, HUWE1, PLCD1, COPS5, NEGR1, EML2, ANXA5, GCLM, CDH5, EIF2S1, CAMK1, COPS2, ADPRS, SCOC, LDHB, AOC1, PTPN11, LBH, LACTB2, PCDH1, PSG1, GSTK1, PROS1, TRIOBP, TUBB, VNN1, ABCA10, SRP9, RPLP1, NES, ETF1, PCMT1, PSMC1, GABARAPL1, TIMM8A, SNX18, CLEC3B, RAN, MYL12B, RPS14, PAWR, FAT4, STAMBPL1, EIF4E, PSME2, RND3, SPARCL1, PRDX5, SLC12A4, ANXA2, NCAM1, DSTN, RTRAF, NT5C2, ABHD14B, MCM4, GAK, UBR4, FST, NUDT5, RBP4, IL1RAP, STRAP, GUK1, SRM, SMS
Column: CRE2-11-e70103.nxml-Table_1-Gene_symbol

Genes (117): IGFBP4, IGFBP7, ITGA3, IL6ST, CDH2, TNFRSF12A, NES, ECM1, MXRA8, POSTN, CCN2, NCAM1, TGFB2, EPS15L1, IGF2, EPS15, ESM1, VIM, COL2A1, HGF, CCN1, CDH11, EGFR, LTBP1, GRB2, KITLG, TGFBR2, COL4A1, CDH6, VEGFA, CSF1, CCN3, IGFBP3, SDF2L1, MET, VEGFC, SPARC, ANGPTL2, ILF2, NEGR1, LTBP2, LAMB2, COPS2, NLGN2, PDGFRA, HDGF, TGFBR3, AHNAK, CCL2, PTGFRN, BMP1, ANGPTL4, IGFBP2, TNFAIP6, CEMIP, LAMA3, COL3A1, EFEMP2, CDH13, TNFRSF1A, MMP2, LTBP4, NFATC4, CXCL12, LAMC1, MMP14, SDF2, TIMP2, CRTAP, NPDC1, ACE, IKBKG, IGF2R, PDGFC, EFEMP1, MMP1, TGFB1, ROCK2, LAMA2, IGF1, TNFRSF10B, RHOA, TIMP1, VCL, LAMA4, PROCR, IGFBP6, LAMA5, CSPG4, PDGFRB, TNFRSF11B, LTBP3, CLEC11A, COL1A1, IL1RAP, FN1, MEGF10, LAMB1, TGFBI, MEGF6, ITGBL1, PLEC, COLGALT1, PDGFD, COL18A1, COL1A2, FLT1, TIMP3, ITGB1, MYDGF, FLT4, IGFBP5, PTGES3, CTSL, MMP3, MEGF8, MXRA5
Column: CRE2-11-e70103-s002.xlsx-Supplementary_Table_S2-Supplementary_Table_S2_List_of_selected_proteins_related_to_wound_healing

Genes (127): ALDH7A1, BAX, ACOT1, MMP24OS, C19orf53, ITK, LMAN1, CRIP2, SMPD1, HYI, GBA1, MFAP2, POGLUT2, THBS3, SLK, PPP6C, SULF1, PPP2CA, AP2M1, RAB1B, BLVRB, THBS4, RAPH1, KIFBP, TIMM8A, PDAP1, MTHFD1, COMT, EML4, SGTA, F10, SLC4A2, COL4A1, BST1, XYLT2, ANTXR1, BANF1, CIAO1, CPLX4, NEDD4, FDX1, PGM3, MOXD1, NACA2, RABEPK, ZC3H15, COL2A1, UBLCP1, CCDC6, DPP9, BDH2, NAGPA, CTPS1, ADIRF, SH3D19, SEC14L2, ABHD11, DYNLRB1, DKK1, SCOC, NIT1, GRHPR, MAGOH, SCRIB, NUDCD1, CIAO2B, MKRN2, GON7, SACK1B, TRIOBP, DPY30, SYNC, USP9Y, SQSTM1, CPNE1, NLGN2, PBDC1, JUP, RPL23, COL18A1, FAM20B, MAVS, CNOT7, AGO2, EPN1, RPS20, PSIP1, UBA5, HSPA13, BIN1, RTRAF, ARL3, ENDOD1, SEMA3F, SBF1, SNX6, CRIP1, DIS3L2, MCTS1, PUDP, TOR1B, TPMT, YIF1B, MAGED2, CHST12, KPRP, DNAJC9, RPL31, HDHD2, GSTK1, PDGFC, LSG1, PCBP1, GATD1, FUBP1, NAPRT, PLTP, ADGRE5, AGL, COPS7A, RPS14, FGG, RPE, GOLGA3, OLFML2B, RANGAP1, GCSH
Column: CRE2-11-e70103-s002.xlsx-Supplementary_Table_S3-Supplementary_Table_S3_List_of_exclusive_proteins_in_the_GF-perio_and_GF-healthy_groups

Genes (111): SMOC1, ZNRD2, DNLZ, GTF2I, MCM6, CXCL8, SNRPF, CD151, GPC6, SUMO3, FGF7, PLCD1, GLTP, NDUFA3, FGGY, TRIP11, HSD17B10, STUB1, RPS6, TRIAP1, SRRM1, PDGFRL, RIC8A, FKBP15, SHE, TRAPPC3, FKBP5, PRSS55, TXNDC15, CXCL1, RILPL1, SLIT2, DNASE2, PLRG1, MOB4, TATDN3, USP39, LSM14A, HDGFL3, SUMO2, PRKAR2A, WASF2, OLFML1, SNX18, NR2C2AP, NUP37, TXNDC2, DHX9, PHLDB1, HMGN1, PLA2R1, SLC38A2, DPT, PRPF31, GPRIN1, DDX42, VPS37B, ACTBL2, KDR, BAD, DEK, MATN2, COPS7B, SFRP2, COL7A1, TNFRSF19, DAB2, PENK, CCN4, SEC24A, ARFGEF1, CTNNA1, PDLIM1, UFC1, RAD50, G3BP2, CNGB1, SLC39A10, PSG5, SEPTIN7, CRYZ, MBTPS1, AIFM1, RPL30, SLC9A1, PSG4, PTN, BBS7, NRBP1, CD99L2, SRP9, MSL1, MXRA7, MCM4, WDR48, WNT5A, METAP1, HNRNPH3, FSTL3, VNN1, TIMM13, CDC42EP1, RPL22L1, DNAJC10, EPHB2, SNX9, RMDN1, COL11A1, ATP1B3, POLR2H, FGF2
Column: CRE2-11-e70103-s002.xlsx-Supplementary_Table_S3-Unnamed_3

Genes (84): MSN, CDC42, PGAM1, ADAM10, VCP, ANXA6, CAP1, TUBB4B, PKM, LDHA, CFL1, YWHAZ, EHD1, EEF1G, FN1, RAB5C, ANXA1, EZR, PFN1, RHOA, VCL, GDI2, GAPDH, TFRC, PRDX1, CCT5, HSP90AB1, CCT8, HSP90AA1, PPIA, EEF2, UBA1, KPNB1, MFGE8, CCT3, ENO1, RAB7A, ANXA2, GPI, ACLY, ALDOA, LGALS3BP, AHCY, HSPA5, GNAI2, YWHAB, GNB1, YWHAE, MYH9, EEF1A1, RAN, IQGAP1, ANXA5, PRDX2, YWHAG, GSN, SLC3A2, CLIC1, EIF4A1, ATP1A1, FASN, PGK1, BSG, ACTN4, CCT4, CD9, ACTN1, ANXA7, PDCD6IP, CCT2, CD81, CCT6A, RAC1, TCP1, TPI1, YWHAQ, TLN1, LDHB, SDCBP, HSPA8, ITGB1, HLA-A, FLNA, CLTC
Column: CRE2-11-e70103-s002.xlsx-Supplementary_Table_S4-Supplementary_Table_S4_List_of_EV_proteins_identified_in_GF-perio_CM_source_Vesciclepedia

Paper: PMC11847645
